Gene lists read by software from the paper's tables and supplementary files (Rummagene). Names were converted to human gene symbols, whatever the organism studied; row order is not kept.

Genes (5): CCR2, CXCL12, CXCR4, IL6, IL6R
Column: cancers-14-03028.nxml--Target
Caption: trial that included metastatic pancreatic cancer patients but failed to improve patient outcomes [103] (**Table 2**)  Summary of clinical trials involving agents with pre-metastatic niche-modulating propertiesIL-6IL-6RCCR2CXCL12CXCR4Integrin α5β3 and α5β5

Paper: PMC9221452
